Paper: PMC8712659
Gene lists read by software from the paper's tables and supplementary files (Rummagene). Names were converted to human gene symbols, whatever the organism studied; row order is not kept.

Column: Table_1.XLSX-Sheet1-Sample_Group
Caption: collected in Singapore were obtained from GISAID (3,406 genomes as of 30 June 2021; **Supplementary File 1**)  Acknowledgment table SARS-CoV-2 genomes collected in Singapore from GISAID (30 June 2021)  Click here for additional data file
Genes (8): ACKR2 CENPX DIO2 DIO3 FUT1 MAB21L3 UBA7 USE1
